Paper: PMC11914152
Source: Rummagene, which extracts columns of genes from supplementary tables. Genes are given as human symbols even where the study used another organism, and not in the table's order.

Column: 44318_2025_377_MOESM6_ESM.xlsx-1_nucleoid_protein-Human_Symbol
Genes (32): ABHD10 AK4 DBT DHX30 EARS2 ERAL1 FASTKD1 FMC1 GOT2 GRPEL2 GRSF1 IDH2 IVD KYAT3 LONP1 MGME1 MTHFD1L NDUFS6 PARS2 PDSS2 POLDIP2 POLG POLG2 POLRMT PRDX5 RPUSD3 SHMT2 SSBP1 TFAM TFB2M TRMT10C TWNK
